Paper: PMC4842985
Gene lists read by software from the paper's tables and supplementary files (Rummagene). Names were converted to human gene symbols, whatever the organism studied; row order is not kept.

Column: ncomms11371-s4.xlsx-Data-Hypoxia_regulates_global_membrane_protein_endocytosis_through_caveolin-1_in_cancer_cells; ncomms11371-s3.xlsx-Data-Unnamed_2
Caption: Supplementary Data 3Protein identification table
Genes (54): SLC44A1 CSPG4 ROR2 ITGB5 SLC43A3 LIFR SLC16A3 ENG ITGA2 PODXL ANXA2 CXADR ALPP ICAM1 CA9 CD83 TFRC MCAM SLC2A1 CD46 PROCR ITGB1 ANXA7 HSPA5 ANXA5 SCARB1 ESYT1 EGFR ITGA5 FAM234A AP2B1 ENO1 IGF2R SLC2A3 ITGA1 SRPRB ATP1B1 MET NUCLEOLIN LYPD3 DCBLD2 IL6ST CLU IL1RAP FOLR1 CD9 BSG CD70 ITGA3 CD59 CD44 SLC1A3 MAGED2 IGF1R
